Paper: PMC7569238
Gene lists read by software from the paper's tables and supplementary files (Rummagene). Names were converted to human gene symbols, whatever the organism studied; row order is not kept.

Column: mmc1.docx-0-NCBI_Gene_Name
Caption: Ras isoforms (i.e. HRas, KRas, NRas, and RRas2) were similarly significantly over-expressed in cSCC (**Supplemental Table 1**)  Supplemental Table 1KEGG Autophagy pathway gene expression in human cSCCs
Genes (45): ATG10 ATG101 ATG12 ATG13 ATG14 ATG16L1 ATG16L2 ATG2A ATG2B ATG3 ATG4A ATG4B ATG4C ATG4D ATG5 ATG7 ATG9A ATG9B BECN1 GABARAP GABARAPL1 GABARAPL2 HRAS KRAS MAP1LC3A MAP1LC3B MAP1LC3C MRAS NRAS PIK3C3 PIK3R4 PRKAA1 PRKAA2 PRKAB1 PRKAB2 RB1CC1 RRAS2 RUBCN ULK1 ULK2 ULK3 ULK4 WDR45B WIPI1 WIPI2
